Paper: PMC6742563
Source: Rummagene, which extracts columns of genes from supplementary tables. Genes are given as human symbols even where the study used another organism, and not in the table's order.

Column: NIHMS1529082-supplement-3.docx-0-Symbol
Caption: FABP7 as a potential brain-predominant gene correlated with poor prognosis in breast cancer patients (**Supplementary Table S1**)
Genes (41): ACOT7, ADD2, ANLN, B3GAT1, CBLN1, CCNA1, CDR2L, CHD5, CHRM3, FA2H, FABP7, FMNL2, GABBR2, GNAI1, GNAZ, GPRC5B, KHDRBS3, LMO4, LRP8, MAPRE2, MLLT11, NRN1, NRXN1, NSMF, OTX2, PCP4, PLXNB3, PPFIA2, RAB6B, RTN3, SIRPA, SNN, SOX11, ST18, STMN1, TMEM158, TMEM35A, TSPYL5, TUBB3, UCHL1, WDR62
